Source: Rummagene, which extracts columns of genes from supplementary tables. Genes are given as human symbols even where the study used another organism, and not in the table's order.

Genes (928): IGFALS HHIPL2 SLC6A3 COL4A4 TTK RBP3 CKMT1A NFIB KCNH7 IGF1R HOXD9 LPIN2 ZNF521 TEX11 GABRB3 HOXA9 OR4K13 PCF11 RSL1D1 PPP1R36 COL6A1 COL20A1 KMT2C SRRM1 SLC17A8 SYT10 WDR17 CFH ZBTB7C FOXC2 ZSWIM5 ATP10A ASXL1 TM7SF2 CRTAM CASKIN1 FNIP1 DNAH6 REEP5 PDIA2 STRADA CCDC82 UGGT2 EHHADH PPFIBP1 DENND2A ZNF816 PDE4DIP PTGR2 VRTN SIGLEC6 COL24A1 SPATA16 C2CD5 OR4N4 RGPD3 GCSAML SWAP70 MUC16 ANKS6 RNF224 TTC12 OR14I1 NFKBIE SPDYE1 FGG SSC5D GRM5 FBXO16 SVEP1 CMIP CEP63 TMEM108 ZNF469 SCO2 OXR1 OR10Z1 POLR3B CPE TEX15 HGF ASTE1 DYSF UBL3 NAV3 PCDH7 ADCYAP1 SCYL2 DNAH2 FKBP10 HGD KLHL32 TTC5 C3AR1 QPCT SV2A MYO3A USH2A OPN4 STK36 WRAP53 TKTL2 CCDC22 PCDHGA3 GORAB LILRB4 AP3D1 OR51A2 GRID1 MAGEB2 SIGLEC10 RUBCNL ABCA13 ARF5 ACBD3 AMDHD1 ZNF92 GRIA3 OR2AJ1 TGIF2LX PCGF6 TET1 ARMC6 FAM135B ZNF679 CABP1 SATB2 DGKB TJP1 SKIC3 CHST4 EPPK1 ZNF385D OR2G6 CCNE1 ZNF837 GIMAP4 FAT4 RAB28 OR1J2 RYR3 DAW1 TAF1L SELENOV ADCY4 JUP ADGRE1 UBXN1 SYNE2 PCDHB13 RIPK4 CKAP5 OR4X2 ESPNL KHDRBS2 MARS2 TOGARAM1 SENP6 PAX6 ZC3H7B DNAH9 RELT MYO18A S1PR2 QRICH2 LAMC3 PIM1 SDK2 LNPEP KHDRBS3 NLRP7 GPHB5 ESX1 PCDH17 MUC6 ABCC3 DNAAF8 MRPL21 TSPYL4 RFX4 ROR1 COL12A1 NOTCH1 PLEKHA6 OR6C3 SYBU LRP2 EGFR ZNF831 ZFHX4 NSG1 P3H3 API5 ZNF682 ESR1 ADAMTS16 LRWD1 GCOM1 ADRA1A UBC NKTR OLFML3 OR9G4 ACCSL TDRD5 SPAG9 ADNP FLG SIX2 ZNF592 IDNK HHIPL1 TUSC1 FBXO46 MTMR1 FARP1 MANEA TAS2R10 STEAP3 PDYN ASB5 KIF21B KRAS CDH6 SPEG KIF5A OR51F1 MYO18B MAP3K14 GK2 MUC5B GPR12 EPHB1 ZP4 COL14A1 PFKFB3 PLEKHG2 PTPN2 MARK1 CD55 SUN1 MEGF10 TASL MAP3K4 ZNF770 KCNA3 NPC1 ALPG PNLIPRP1 KLHL4 CCDC102B ING1 ELAPOR2 RFX2 FAM180A LEP MISO1 KCNIP2 CTAGE1 MGAT4B OR8H2 ZNF707 EPSTI1 A2M NEK5 OR10S1 NLRP5 DNAH3 FRG1 DOCK6 PRX OSBP IRX1 WFDC3 POTEH ABTB3 PAPPA SLIT1 BCAT2 PIGO RTL10 KNOP1 THSD7A FIGNL2 OR10X1 MYO15B TRPC4AP GDF6 FBXO47 ADGRD1 ARHGAP24 MED6 IRX2 OR5H6 MALRD1 SEZ6L DISC1 KIF17 PDE2A WSCD2 CDK8 GZMB SORCS1 SPTBN4 ZDBF2 NUP214 PDZD2 AGMO TUBA3C OR4K2 TIPRL FAM209B KCNH5 TMC3 NBEAL1 KRTAP4-9 ZNF814 ARHGEF4 CNTNAP5 PRKCH ARSL SFSWAP NAGPA ADAD1 IP6K3 ACOX3 CHRNA7 NPIPB9 GOLGA6L2 ARHGEF33 SPIN4 CCDC89 OR2A14 OR51B4 FRMPD3 CDH11 ATP1B4 OR4N2 KCNJ16 TPTE HS3ST1 KCNJ10 KCNV1 SLC4A10 TTN REV3L CFAP70 WFDC2 INSRR ANGPT4 OR4K14 FRMPD2 CREBBP ZAN C1orf94 LRRC4C PAM ASTN2 WDR81 ADRA2A FAM135A FCRL2 BBS10 AGFG1 COLEC12 RREB1 SMOC2 NALF1 UNC5D NES FLNB WT1 CCDC88C HR DZANK1 DCP1B IL33R ST6GALNAC5 ARMCX5 TJP3 MEI4 AKAP8L PDE4C CCL11 SOX6 CNTNAP2 SPATA31E1 SEMA5A KPTN MYH11 CFAP210 SPATA31F1 PHLPP1 RIOK3 NT5E CISH MAP2K2 RIMBP2 CAMSAP1 OR5AC2 AHNAK2 ZRSR2 COL11A1 TBC1D22A KIAA0753 TNRC6A EPHA3 EXTL3 ATXN1 PLCXD2 SCRIB MYPN ACACB SLC18A2 SNX19 PCDH15 ZNF398 ERCC6L2 BCHE OR2T1 ZNF804B CMYA5 MFN1 CCDC149 HCN1 MOXD1 LTBP1 FCRL5 ZFAT AEBP1 ZNF99 CCDC85A SMARCA4 SLC13A2 TERF2 SLC45A3 FKBP7 ITGAV TMEM131 PBX4 ADAM22 ATP8B3 TFEB FAM161A TEPSIN U2SURP HELZ2 CSGALNACT2 MICAL3 MAL2 IMMP2L DMRT2 LAMA1 ACSL6 BLK MNDA MTIF2 F5 RPUSD1 ATAD2B CABCOCO1 MLLT6 AVEN COL19A1 TMEM74B PIKFYVE TOB2 CHD6 PLEKHG4B STRA6 C10orf71 DENND2D PDE6B GALNT15 ABCB5 CNKSR2 PPAT HECTD4 EEF1A1 MC2R MYO7A SEMA3A PRTG TGM2 COL6A6 EAPP ICE1 OR4Q3 MYH4 CFTR EMC10 OR2L13 CRYBG3 GK3 ATIC SNAI1 MEN1 CD93 CPED1 CAB39 MAGEC2 H4C13 DPP10 RNASEH1 ZNF462 AICDA ACAN TNN SNAPC5 XIRP2 SLCO4C1 GRID2IP OBSCN ZNF208 PKLR SBNO2 ADAM20 FSIP2 TNPO1 NWD2 POLE CNTN3 DSCAML1 RAET1E STK11 CUBN SKP2 ASTN1 KCND2 NPHP3 ANKRD30B MAS1 LPA SPTB DNAH14 ERAP1 MTCL1 HIC1 SFMBT2 KDM6A NCKAP5L TRERF1 FBN1 CELSR3 DNASE1L2 HSD11B1L SDK1 DOT1L AGTR1 KCNJ11 ZNF594 TAAR5 E2F5 PXDNL CNGB1 LDHAL6A REG1A MME ACTR3C PRMT6 OR5L2 SOCS6 PKHD1L1 LARP1 RNF133 UTP6 FAT3 SLC16A8 C4orf33 DROSHA MPDZ ROBO4 ARHGAP45 TYR ANKK1 EPS8L2 ZWINT CCDC178 PRMT2 C1QL4 AMHR2 CCM2 BCORL1 C19orf81 ANXA10 DEF8 SYT4 C8orf34 TMPRSS6 KTN1 EPB41L3 NLRP3 DRD5 ZNF701 CYRIA TAF5L PARD6G PPFIA2 LUZP1 PAX4 MYO1B TREML4 HIRA CNBD2 OAS2 STX11 PIK3C3 SLC39A12 OR4S1 COL1A1 ANKFN1 KANSL2 NOS1 TLK1 OR5D14 MYCBP2 WASF3 GFRA1 GALNT13 CHL1 DIS3 SFXN4 OR4A15 GLI2 ZNF257 SLC44A5 SLC52A2 SLITRK1 WDR72 SETD5 CSMD1 TRAF5 GAS2 PAPPA2 CSPG4 DPEP1 CPAP CBL PTPRQ CABLES2 TMEM132D SPEN FLRT1 CCDC73 PRAME UNC45A PGAP6 SLC1A5 TENM4 ABHD4 SAMD9 ADGRB3 RELN TIMP4 SCP2D1 NELL1 GAPVD1 SPECC1 PCDHA12 STMN3 SUGCT GRP LRTM3 ZNF728 PROK2 OR52H1 TERF2IP DMXL2 HECW2 TMEM74 EFCAB5 FBN2 NPNT FAM181B GALC GLRX3 LSAMP ABCG2 SPATA22 SLC28A1 PEX5L NLGN4Y TPO HLX SYCP1 KCNU1 MARK3 TBX20 CCDC141 ENTREP3 CCS N4BP2L2 SLC5A7 JDP2 MYH15 DLGAP2 RYR2 CFHR3 FCSK RNF212 GUK1 TMEM63A DACH2 OSBPL3 SEMA7A ELP4 SLCO5A1 GABRA2 CELSR1 PDE3A L3HYPDH NRXN1 DLC1 SLC32A1 SIRPA CCIN PTPRC CILP2 CDH19 RAI1 PCDH9 TRPS1 TP73 CFAP65 NUP133 KDM4B IFI16 INSM1 DYNLRB1 PCDHB14 NT5M PCDHB15 NXPE4 DOCK5 MRPL47 CREB3L3 LIPJ ADCY8 UBR2 UNC13A SDCCAG8 LRIG3 ADAM2 VPS50 GAK RAD51AP1 GRIN3B LINGO4 RYR1 HNF4G NECTIN1 AGO1 MMP21 UGT3A1 PLBD1 UBE2J2 KCNH1 ATP13A4 KDM5C USP7 ZNF423 WEE1 MYH13 EPB41L4B TFIP11 BIN2 CCDC91 RASSF6 WDR87 ANLN KRTAP1-1 PAMR1 CTNNA3 OR6C74 PIK3AP1 PRG3 C9orf78 RAB3GAP1 SND1 ARHGAP25 KEAP1 TNNT3 KDM5B DYNC1H1 DELE1 SLC25A18 HMCN1 PPP1R17 ZFC3H1 NUP42 PLA2G7 FAM174B PHOSPHO2 SOX17 CRMP1 IGF2R ASPRV1 CCM2L CTNND2 GAP43 BMP2K TGM5 NRG3 MYLK ADGRE3 FBXO17 ABCC11 SLC13A3 PSAPL1 COL7A1 KNL1 LEKR1 BMP3 MEIOB PRSS16 CACNA1A CDKL2 CHRM5 DST BTNL3 PEX14 COPS5 HBB ERBB3 ANKRD11 TP53 TACC2 NID2 MGAM C9orf72 OR52N5 ARL11 OR6T1 CPSF3 CTXN2 MUC4 HTR1E ZNF676 ERCC4 PTCHD3 NSD1 BPTF UCK2 NEB ARMCX2 CAPS2 ZNF530 CSNK1G3 MPV17L2 ZEB1 GARIN5B NRP1 DDHD1 IVL CARD11 ARMC3 SLC45A2 BRINP3 EPB41L4A GNGT1 ANKS1A DNAH8 H2AC6 PKDCC SCGB2A1 OR8H1 WFIKKN2 INPP4A GAB4 LARP1B OR4A5 SPOCD1 DESI2 KPNA4 SLC2A3 LRRC7 SKI ALPP TLE1 RECQL4 RSPO3 NEURL1B EYS FSTL5 BCAP31 CDH23 PRKN DNAJB6 TAS2R39 GAPDH CFHR5 PLCH1 LRP1B ATP2A2 OGDH IDO2 TMCC1 CCDC177 KIF3A CNR1 SEPTIN9 TRIM58 NDUFA9 ACOT4 FMNL3 MOSPD2 PNLIPRP3 ELFN2 AARD NEFL GTF3C1 HSPG2 ZBTB16 FBXL6 MSH4 KCNJ12 OR2T33 TECPR1 TDRD15 ZNF586 AZIN1 HERC2 F9 ZFR2 OR6K6 PRKCG ASIC5 KIF16B
Column: 12920_2020_663_MOESM3_ESM.xlsx-Table_S1-Additional_file_3_Table_S1_Non-synonymous_mutations_of_P1_and_P2
Caption: we performed WES on tumor samples and adjacent normal samples at a mean of 2**3**  Additional file 3: Table S1. Non-synonymous mutations of P1 and P2. Table S2. Gene expressions (FPKM) of P1

Paper: PMC6995067
